Gene lists read by software from the paper's tables and supplementary files (Rummagene). Names were converted to human gene symbols, whatever the organism studied; row order is not kept.

Genes (7): CXCR3, KLRB1, CD38, CD4, CCR6, CD8A, CCR7
Column: 41598_2020_62274_MOESM1_ESM.docx-0-Antibody_combinations
Caption: precluding inference about the contribution of specific cell classes to the model (Supplementary figure **S2**)  Supplementary information

Paper: PMC7118166
